Source: Rummagene, which extracts columns of genes from supplementary tables. Genes are given as human symbols even where the study used another organism, and not in the table's order.

Genes (1213): HMGA1, PDCD6, MED27, GATAD2B, PPIA, POLB, RPS29, ADD1, CKAP4, SF3B1, ESF1, SRSF3, H1-10, ZGPAT, YTHDF2, RPL24, USP6NL, NOP16, COXFA4, DDX5, YWHAH, KIF21A, MCCC1, TMA7, KLHDC4, NIFK, MANF, RPS20, TSLIG1, TAF15, ISY1, RPL11, TREX1, SNRNP70, CBX3, XRCC6, ZC3H18, FRG1, PDCD2L, MED26, HNRNPH1, EIF4H, CAMSAP1, RANBP9, VRK1, FXR2, TAF6, PPP2R1A, DHX37, TRUB1, LUC7L2, FARSA, TFB1M, ABCF2, GTF2E1, LUC7L, EIF4A3, IDH2, TRIM46, MDK, TMA16, RPL9, TOMM70, RALY, RPL29, RPH3A, FIBP, PRC1, PHF5A, PRPF6, PPP1R12A, EIF3M, ARPC2, MACROD1, EIF3E, RIMS3, SMARCE1, SRSF5, MED23, TGM3, RPL10, YWHAB, EIF3B, ARGLU1, DNAJC9, SRP14, MAP1LC3A, MAP7D2, PRPF19, BAIAP2L1, PNN, CYFIP1, PSPC1, PRKDC, CCT4, SNRNP200, ZC3H7A, RPS15A, SNU13, FAM120A, AKAP8L, CDK5, LTF, ZMAT2, MLLT1, DPY30, PDAP1, VARS1, ZSCAN12, PIP4K2B, SLC25A3, AP3M2, EXOC7, CCDC124, ILF2, CRACD, HCFC1, PAK1IP1, CSDE1, ARPC1B, ARRB1, LSM7, ARID2, DDX10, NOB1, HSP90AA1, H1-6, SUN2, EMC3, METAP2, HOXC4, SNRPD2, BUD23, NOS1, TFIP11, RPL14, SART1, HSPA8, PUF60, ZNF608, DDX41, RSBN1L, RPS3A, UBA52, NOLC1, LMNA, MTDH, RTCB, CLIC1, NCKAP1, XRCC1, XRN2, MED12, AP3S1, PPP1R12C, LYZ, ARID1A, SRSF9, SRPRB, HSD17B10, TCF4, TMPO, PES1, EPRS1, PLCB4, CDC123, RPLP2, USP10, RIOK1, NCBP1, PLOD1, NARS1, SGPL1, MTA2, LEMD2, DAD1, RPL37A, CCDC137, HACD3, IGF2BP3, SETD1A, SNRNP27, SYT1, SPTBN2, SERPINB12, EMC2, RFC3, RPS6, CASP14, SSB, CWF19L2, ATP5F1B, BUD31, CDC5L, DOCK7, EZR, SRSF1, LUC7L3, GLG1, AKAP1, FNBP4, GNL2, ZC3H13, TAOK3, RRP1B, PABPC1, NELFA, EXOSC4, RBM39, CPSF7, BUB3, TAGLN3, PCOLCE, VEZF1, NHSL2, GTF2H3, AP2A1, PRPF40B, DGAT1, EEF1A2, EIF2B3, TCAF1, DPM1, SIN3A, RPL15, FMN2, KRT6B, TFB2M, PQBP1, ANXA5, CALML5, KIF14, CCT6A, LSM5, SRSF7, WDR5, DNAJA2, PKP1, SPTBN1, THOC3, TANC1, XPC, MED25, DKC1, NKAPD1, BOP1, PRPF31, DHX9, HNRNPA0, GRSF1, ZNF706, RPS15, MATR3, ESYT2, MEX3A, RB1, FARP1, KNOP1, EIF2S1, DTX3, TOE1, FIP1L1, DNAJC10, MARCKSL1, IQSEC1, KARS1, PARP1, PAICS, TAF6L, OARD1, RPS18, TCP1, ASCC2, HSPA5, CCNT1, RUVBL2, SERBP1, RNPS1, PPP1R10, SUPV3L1, SKIC2, RALGAPB, WDR36, YLPM1, GTF2F1, EIF4B, GAR1, PRKAR2A, NUFIP2, DDX21, RALA, EIF4G2, ACTB, SMC3, PRPF8, AFAP1, DSP, MSI2, TTN, FBL, EXOC4, UBAP2L, MARK2, POP7, RFC2, CEP290, FUBP3, TAOK2, HMGN2, PRDX2, PABPC4, HSPE1, LTV1, SNRPD3, DTD1, EIF4E2, RBM10, RBM14, POGLUT1, C2CD5, DIMT1, HNRNPA3, RCN2, MSH2, SND1, DDRGK1, TFAM, DRG1, SNRPA, EWSR1, ZNF609, PWP2, SNIP1, RPL28, MRTO4, RPAP3, MED13, CDK13, FUBP1, HNRNPAB, NFIB, DDX47, TERF2IP, SUB1, RPL18A, RBBP6, RPN1, KHSRP, ITPR1, RPS24, RABL6, BUD13, CTCF, SF3B4, SRSF11, EIF2B1, CCAR1, ECH1, TSLIG3B, PNKP, HNRNPF, SRSF6, MTMR2, ZFHX3, AP3B2, AP3B1, GTPBP4, NOP58, CEP55, CHD4, GNL3L, CAPZA1, SF1, ATP5MG, DCD, CACYBP, SH3PXD2A, TBL2, NRDE2, YY1, CGGBP1, SNW1, PRPF38B, TRIM28, ME2, CFL1, CD2BP2, GRK6, AIMP2, SLC25A5, CNOT2, CCT6B, CAAP1, RPS28, MTPAP, HP1BP3, ELOA, RPSA, TBL3, C11orf98, PHOX2B, DDX23, ATRX, TBC1D10B, SCARF2, BCAS2, YTHDF3, SAP18, DNAJC2, SF3A3, YWHAZ, HMGN4, RNF20, BCKDK, MED14, RDX, SLC25A10, HNRNPD, TRPT1, GRK2, SMARCB1, RBM17, SACK1D, PTK2, ERCC3, NKTR, DDX55, SAP30BP, RPL18, MED15, PRPF3, DNAJC8, PHB2, HNRNPM, ABCD3, CEP170, MTREX, RPL31, PSMA3, H4C1, LUZP1, RPL22, SHOC2, SP2, PEG10, OSBPL6, TAF5, SLC25A1, SNX9, CTR9, RPS4X, FAM76B, RARS1, FMNL3, ECI2, RSBN1, TIAL1, PRDX4, RFX8, DDX46, SNRPA1, ATP5F1A, PHETA1, LRRC59, PRPSAP2, ZC3H7B, SLC25A4, SP140L, RBM27, MED22, RER1, SLIRP, HELLS, POLR2B, PIN4, OCRL, ARRB2, VGF, CHD8, XAB2, EEF1D, SRP68, MED24, SRRM2, H1-0, FXR1, HADHB, EXOC6, USP39, REEP2, AFG3L2, HARS1, EIF4ENIF1, EIF4E, BYSL, EEFSEC, SSBP1, GRK5, H1-5, KIF2A, LARS1, TUBB, CNOT1, ERH, CHTF8, LSM4, RPL27A, PYM1, H1-2, PCBP1, MFAP1, EEF2, HEXIM1, DAZAP1, AKAP13, ELAVL3, PHB1, CHD3, CCNL1, DDX27, GNL3, TADA3, RPS17, TADA1, NSUN5, PTMA, SAP130, MOV10, CCT2, BANF1, RP9, SUPT7L, EIF3L, CDK9, DIP2B, VKORC1, MAZ, SYT11, TOMM34, DNAJC19, MTMR1, BOD1L1, UTP18, KPNA2, TADA2B, EIF3H, ZNF207, ACAT1, BCLAF1, NUDT21, ZNF593, IFT122, RACK1, GIGYF2, GTF2B, TRMT6, MAP1S, STAG2, PLEKHA1, PPIH, RFC5, DCX, TFCP2, BMS1, PRMT5, RPS12, HNRNPH2, SGF29, RPA1, NAA15, YWHAE, MORF4L2, TAGLN2, SMC1A, LRRC47, JSRP1, GEN1, RPL32, CDC42EP4, DNMT1, SRP19, AGTPBP1, AFF4, GTF2H1, TSR1, HNRNPH3, MAP1B, BRI3BP, FKBP8, WTAP, CDC42BPB, FCF1, SEC61B, EPB41L5, PPP1CA, PRSS3, SHROOM3, CSNK1A1, MAP4, RBM22, TIAM1, MED11, RPL12, THOC1, MARCKS, EIF3I, FTSJ3, YWHAG, CALD1, ZC3HAV1, MPHOSPH10, FABP5, EMG1, DOCK11, LSM12, CDK12, PRDX1, MPG, PFN2, TTC21B, PIP4K2C, ACTR2, POLD3, SMARCC2, RRP12, CCDC47, ILF3, TRMT112, EXOSC10, BPTF, SYNCRIP, VAPB, KPNB1, GATAD2A, SNRNP40, RPL22L1, AFDN, HMGB1, DLST, ALYREF, PRRC2C, ASPH, EIF6, CSTA, LEO1, DHX8, PKM, CACTIN, ZC3H15, RBMS1, ERCC2, CCT8, SMARCD2, CHD1, TMCO1, ZCCHC17, ACTR3, TOP2A, SFSWAP, WAPL, PBRM1, EIF5, NSD2, NAT10, NACAD, ARG1, IKBIP, RPS11, RPS25, DNAJA3, LRPPRC, C12orf57, PRP4K, C12orf43, HNRNPU, RPS27, SLTM, ANKRD17, PLRG1, EEF1G, EIF2AK2, RPL7, GTF2E2, SNRPE, FEN1, LDHA, SKIC3, HSP90AB1, NFIC, SMC4, HNRNPC, DYNC2I1, STAU1, KPRP, RPL26L1, EIF2B5, GTF3C5, DDX49, ACIN1, ARL6IP4, SPTAN1, IARS1, EIF2B2, NEDD1, RBMS3, METTL15, DHX30, PHF6, ANKHD1, API5, PUS1, CRAT, LSG1, SNRPF, UBTF, XRCC5, ZNF787, UACA, RPL35, FMNL2, SYNPO2, NUMBL, NOP9, EEF1B2, KHDRBS1, WBP11, AP2A2, ZC3H14, PPIL1, RPL38, RSRC1, LSM8, SMARCA5, SNRPD1, HMGB3, DNAJB6, MYCBP2, NONO, MPRIP, NELFE, IGFBP5, CPT1A, NOM1, SRP54, RPL7A, DDX20, BTF3, DDX1, ZC2HC1A, DAXX, RRP1, GTF3C2, PIP4K2A, ETF1, PSIP1, KAT2A, AIMP1, AHNAK, TECR, NSUN2, TAF10, DDX17, BAIAP2, ACTL6A, XPA, DSG1, DIDO1, MSH6, PABPN1, CPSF6, ISG20L2, FAM32A, NOL7, KTN1, CSN2, SMARCC1, EML4, HSD17B4, NUSAP1, SRRM1, NGDN, PHGDH, HDAC2, DEK, SNRPB2, DARS1, CHTOP, TUB, HMGN1, HSPD1, POLR2A, PRPF40A, LIG3, ZNF598, TOP1, CCNK, UGDH, RAE1, TBC1D10A, ACAA2, H1-4, TJP2, GRK3, PPIB, HADHA, CDK5RAP3, TXLNG, RPL8, RPS8, DPF2, HSPA14, PFDN2, TAF5L, TCOF1, S100A11, REC8, SF3B5, PRPF4, RPS7, RPS2, BRK1, SMNDC1, TRA2B, SERF2, GTF2H4, RPL3, ZC3H4, MED8, GTF3C1, CHERP, CCDC86, TARS1, PGAP1, TCEA1, ATP5MK, TBX3, SRP72, P4HB, PCF11, SEC62, RPS13, CCDC12, CKAP2, PUS7, REPS1, VTI1B, ATP5F1C, MBNL1, SNRPC, ABI1, H1-3, RIOX2, GAB2, MYBBP1A, DYNC1H1, LYAR, ERCC6, CNBP, EIF2B4, SWAP70, CAMKV, UPF2, PRPF38A, SUPT16H, PTBP1, MAP6, EIF1, TPST1, ZC3H11A, RBMX2, PREX1, SF3B6, HYPK, HNRNPUL1, RBM42, RPL10A, VAPA, POLDIP3, RAD21, RBM25, RUVBL1, PDIA5, SLC25A6, SLAIN2, PDS5A, NFXL1, CLP1, MED16, FAU, ZNF638, ARHGEF7, CDC42BPA, RFC1, MED20, TRMT10C, RRBP1, RPL6, RNASEH2B, ZCCHC8, ZKSCAN1, MRPL33, GTF2F2, RPL23, MED1, TXLNA, UFL1, RBM3, ELAVL4, MAP7, HDLBP, PGAM5, MOGS, SBF1, RTCA, POLR2H, AGAP3, NUCLEOLIN, SHMT2, UPF3B, FAM50A, CIRBP, ATXN2L, SRPRA, CCT7, RPS19, DYNC2I2, SMYD3, GPATCH4, CFAP20, NKIRAS2, PGD, NCBP2, LSM3, TIA1, CHAF1B, PIP, DHX16, GAPDH, TARS3, MRPL14, HSPA9, MED17, FKBP3, PAF1, GTPBP1, MAP2, HNRNPL, PRMT1, GPATCH8, PGK1, IMP4, YTHDF1, MEPCE, GEMIN5, PURB, RPS5, RASA2, DDX56, CMAS, SDAD1, RBM15, WDR48, SRPK1, SBSN, ZBTB11, PAXBP1, SRSF4, POLR1G, IGHMBP2, SH3BP5L, HECTD4, ELOC, NUMB, ELAVL1, OSBPL8, RPS14, ARHGEF40, DSC1, DHX15, CHID1, THRAP3, WDR3, CLIP2, G3BP1, ATAD3A, MYO9B, DCAF13, CLTC, ELOB, TRIOBP, ERC1, TRRAP, TCF12, HNRNPLL, TKT, RBM28, EIF5B, DENR, SMARCA1, CRIP2, FUS, HNRNPK, CCNT2, AZGP1, CDKN2AIP, STEEP1, TRIR, SMC2, GPKOW, STRAP, AGAP1, CCT5, SPATS2, EIF2A, SF3A1, RPLP1, ABCF1, FAM76A, SBF2, CLASP1, TSSC4, EXOC3, THYN1, HNRNPDL, AP2B1, SRPK2, CAPRIN1, LSM6, OSTC, TSLIG3A, LATS1, EIF2S2, PPIP5K2, CMSS1, SLC25A13, RPS23, PPFIA1, BRD3, SEC22B, CAMSAP3, NUFIP1, EMD, KIF2C, RPS9, EIF3D, SUPT20H, APEX1, OTUD6B, RGS7, RPL27, RPL30, HMGB2, SMARCA4, EIF3A, SYNE2, G3BP2, SFPQ, PRRC2A, MED4, MICAL3, THSD7A, SS18L1, CYCS, MED31, CHCHD1, CSNK1D, MED30, ALKBH5, NHP2, EFTUD2, TFPI2, EIF4G1, PDS5B, NMT1, DNAJA1, SLU7, PLEKHO1, TAOK1, TRIQK, U2AF2, SUMO2, CARS1, PHAX, SRRT, RBM8A, SS18, DYNLL1, HBS1L, RPL13, CCT3, HLTF, RAB11FIP2, SLC25A11, EIF3J, C1orf35, PNO1, AKAP9, RALGAPA1, TAF4, CCAR2, PA2G4, EXOC1, ACACA, NOP56, PTPN13, ARL6IP5, SF3B3, ALDOA, HID1, EXOC5, RPL23A, MDH2, SRBD1, SARNP, MAP4K4, CPSF1, TRIP12, EXOC2, TAF8, EDF1, REEP4, IK, CRNKL1, PPIG, DIS3, THOC2, PLEKHA6, NOSIP, RFC4, RPL19, ERI1, RPL4, JUP, DNAJC1, ZNF281, ATP5PO, CKAP5, CDC73, SREK1, TRA2A, TPI1, AP3M1, BRD7, EXOC6B, DHX36, U2SURP, GEMIN4, XRN1, UPF1, TCERG1, KLHDC1, EPB41, VANGL2, TMEM63A, CRIPT, RTRAF, LSM2, KIFC1, ARHGEF2, GKAP1, PTRH2, AQR, S100A9, CSNK2A2, PC, NOL10, PPIL4, RAN, AKAP17A, SF3B2, SART3, IGSF3, STMN2, VANGL1, USP16, PLK2, YBX1, MTCL3, GOLGA2, DDX18, HMMR, AP2M1, HSPB1, RAVER1, TSPYL5, SSRP1, PLCB3, AP3D1, POLR1E, SKIC8, DYNC1I2, AP2S1, TOX4, LARP1, RPS3, RPS16, MAP1A, CHLSN, SMU1, MINK1, CAMSAP2, SBDS, FKBP11, YARS1, NEMF, U2AF1, DDX6, YWHAQ, RCC2, ZNF773, NTPCR, GTF3C3, RSRC2
Column: 42003_2024_6407_MOESM4_ESM.xlsx-Supplementary_Data_8-Gene_names

Genes (5): BLOC1S3, POMT1, CALR, LTF, LTA
Column: 42003_2024_6407_MOESM4_ESM.xlsx-Supplementary_Data_9-Side_and_lobe_coded

Paper: PMC11166644
